Paper: PMC8276226
Gene lists read by software from the paper's tables and supplementary files (Rummagene). Names were converted to human gene symbols, whatever the organism studied; row order is not kept.

Column: 40001_2021_Article_544.nxml--Gene_symbol
Caption: target genes for each miRNA with the highest target score are shown in Table **1**  The human gene targets of selected miRNAs, obtained from miRDB and miRTarBaseZMYM5CHMP4BELOCRXFP1HAUS4COL5A3COL5A1TET1HBP1FBN1CAMSAP1PTPN9SLC7A5PIK3R2ADAM9DICER1RAP2AKAT7PTCHD1COCH
Genes (20): ADAM9, CAMSAP1, CHMP4B, COCH, COL5A1, COL5A3, DICER1, ELOC, FBN1, HAUS4, HBP1, KAT7, PIK3R2, PTCHD1, PTPN9, RAP2A, RXFP1, SLC7A5, TET1, ZMYM5
